Gene lists read by software from the paper's tables and supplementary files (Rummagene). Names were converted to human gene symbols, whatever the organism studied; row order is not kept.

Genes (5): UGT1A1, CYP2C19, EPHA2, ATM, ARID1A
Column: ott-12-5389.nxml--Gene_name
Caption: mutations per million bases in sequenced coding region. No other immunotherapy-related biomarkers were identified (**Table 2**)  Gene mutation listATMARID1AEPHA2UGT1A1CYP2C19

Paper: PMC6625641
